Paper: PMC8994511 (part 6 of 8)
Source: Rummagene, which extracts columns of genes from supplementary tables. Genes are given as human symbols even where the study used another organism, and not in the table's order.

Column: NIHMS1780714-supplement-2.xlsx-TableS1A_DEGs_per_timepoint_all-Unnamed_19
Caption: 0.05 and identified in at least 60% of the vaccine recipients were considered DEGs (**Table S1A**)
Genes (1625): AADACL2 AAMP AARSD1 ABCA2 ABCA4 ABCA7 ABCA8 ABCC3 ABCD1 ABHD14A ABHD17A ABHD8 ACADS ACADVL ACAP1 ACAP3 ACCSL ACOT7 ACRBP ACSM5 ACTC1 ACTN2 ACVR2B ACY1 ADA ADAM15 ADAMTS12 ADAMTS16 ADAMTS18 ADAMTS9 ADAMTSL1 ADAMTSL3 ADAP1 ADCK2 ADCK5 ADCY2 ADCY6 ADCYAP1R1 ADGRB2 ADGRF1 ADGRL3 ADISSP ADPRS ADRM1 ADSS1 AGPAT2 AGRN AHNAK AIP AK1 AKR1A1 AKT1 ALAS2 ALDH16A1 ALDH1L1 ALDH4A1 ALDOA ALKBH5 ALKBH7 ALS2CL AMDHD2 AMN ANAPC11 ANAPC13 ANKRD30B ANKRD35 ANO4 ANO8 ANO9 ANTKMT ANXA2R ANXA6 ANXA8L1 AOC1 AP1M2 AP2S1 AP5Z1 APBB1 APEH APOB APOBEC3A APOBEC3G APOL4 APRT AQP10 ARFGAP2 ARHGAP23 ARHGAP4 ARHGAP8 ARHGDIB ARHGEF1 ARHGEF10L ARHGEF17 ARHGEF18 ARHGEF19 ARID5A ARL2 ARL4C ARL6IP4 ARL6IP5 ARL9 ARMC5 ARMC6 ARMH1 ARNT2 ARRDC1 ASIC3 ASL ASMTL ASPSCR1 ASTN1 ATAD3A ATAD3B ATG101 ATG4D ATP12A ATP13A2 ATP1A2 ATP1A3 ATP1B2 ATP5F1D ATP5MC2 ATP6V0D1 AUP1 AURKAIP1 B3GALT5 B3GAT2 B3GAT3 B3GNT8 B4GALT2 B4GALT7 BABAM1 BAIAP3 BAP1 BASP1 BATF BAX BCAT2 BCKDHA BCL11B BCL2L2-PABPN1 BDKRB2 BEGAIN BIN1 BLOC1S1 BLVRB BMP1 BOK BOLA2 BOLA2B BOP1 BORCS8 BRF2 BRME1 BRMS1 BRSK1 BTBD6 C10orf95 C12orf57 C14orf39 C16orf86 C17orf100 C19orf53 C1QA C1QB C1orf87 C2 C20orf203 C22orf15 C3 C3orf22 C4orf46 C6orf47 C7 C8orf34 CA5A CACFD1 CACNA1B CACNA1F CACNG6 CALCA CALN1 CAMK1 CAMK2N1 CAPG CAPN1 CAPN11 CAPN12 CARMIL2 CASTOR1 CATSPER1 CAV2 CAVIN3 CBLIF CBR1 CCDC102A CCDC107 CCDC12 CCDC124 CCDC134 CCDC167 CCDC183 CCDC22 CCDC24 CCDC40 CCDC51 CCDC78 CCDC83 CCDC86 CCDC88B CCHCR1 CCL2 CCL3 CCL5 CCR1 CCRL2 CD151 CD209 CD27 CD2BP2 CD300C CD320 CD52 CD68 CD7 CD79B CD82 CDC34 CDC37 CDC42BPG CDC42EP2 CDH11 CDH8 CDHR2 CDK10 CDK2AP1 CDK3 CDK5 CDKN1A CDKN1C CDT1 CEBPE CELSR3 CENPM CENPS-CORT CENPX CEP131 CERCAM CFAP119 CFAP157 CFAP221 CFAP47 CFAP57 CFAP97D1 CFTR CGNL1 CHCHD6 CHID1 CHLSN CHMP1A CHPF CHRNA2 CHRNA6 CHRNB3 CHST7 CHTF18 CIAO2B CIART CIB1 CIMIP2A CIRBP CISD2 CISD3 CKB CLCN1 CLDN5 CLDND2 CLEC11A CLEC18C CLIP2 CLN3 CLPP CLSTN2 CLTB CLUH CMTM3 CMTM4 CMTM5 CNR2 COL11A2 COL12A1 COL15A1 COL16A1 COL18A1 COL22A1 COL4A2 COL5A1 COL6A2 COMMD4 COMMD9 COMT COMTD1 COPE CORO1A CORO1B CORO6 COX14 COX7A2L COXFA4L2 CPA5 CPLANE2 CPSF1 CPTP CPXM2 CRELD2 CRIP1 CRIP2 CSKMT CSMD2 CSRNP1 CTAGE9 CTDSP1 CTSD CTSW CTU1 CUEDC2 CUL7 CXCR3 CXCR4 CXCR5 CXXC1 CYBA CYC1 CYP1B1 CYP27A1 CYSTM1 D2HGDH DALRD3 DAPK3 DCAF15 DCHS1 DCLK3 DCXR DDA1 DDOST DDX41 DDX49 DECR2 DEDD DEF6 DEFA1 DEFA1B DEGS2 DENND6B DES DEXI DGAT1 DGCR6L DGKQ DGKZ DHPS DHRS13 DIO2 DIPK1B DLG4 DLGAP2 DMBT1 DMPK DNAAF19 DNAH2 DNAH5 DNAI2 DNAJB2 DNLZ DOCK6 DOHH DOK1 DOK2 DPCD DPP6 DPP7 DPYSL4 DRAP1 DRC1 DRC7 DRP2 DSCAM DSCAML1 DTX4 DUS1L DUS3L DUSP2 DVL1 DVL2 DYNC2I2 DYRK1B DYTN E2F1 E4F1 EBP ECE2 ECSIT EDF1 EEF1D EEF1G EEF2 EFNA3 EGFR EIF3G EIF3I EIF3K EIF4EBP1 EIF4EBP2 EIF6 ELF5 ELMO3 ELOB ELOVL3 ELP5 EMC9 EMID1 EMILIN1 EML2 EMP3 ENDOG ENG ENKD1 ENO1 ENO3 ENTREP1 EPB41L1 EPOP EPS8L2 EPX ERBB2 ERC2 ERCC6L ESAM ESPN ESRRA ESRRG ETHE1 ETNK2 ETV3L EVA1B EVI5L EVPL EXOSC5 EXOSC6 F12 F2RL3 FADS2 FADS3 FAHD1 FAM135B FAM156B FAM171A2 FAM174C FAM20C FAM240C FAM3A FAM3D FAM50A FAM53A FARSA FAT3 FAU FBLN5 FBXL15 FBXL19 FBXL6 FBXO2 FBXO24 FBXO44 FBXO6 FBXW5 FBXW9 FCGRT FCHO1 FDX2 FERMT3 FES FEZ1 FGF17 FGFRL1 FIS1 FIZ1 FKBP2 FKBP8 FLAD1 FLG FLG2 FLII FLNA FLRT2 FLYWCH2 FNDC7 FOLR2 FOLR3 FPGS FPR1 FREY1 FRMD8 FRMPD2 FSCN1 FSD1 FSTL3 FUOM FUT4 FUT7 FZR1 G6PD GAA GADD45GIP1 GALE GALK1 GALNT16 GALT GAMT GAPDH GAS2L1 GATA1 GCAT GCHFR GEMIN4 GET3 GFER GFUS GGT1 GIMAP4 GIMAP7 GINS3 GIPC1 GJC1 GJC2 GLI4 GLIPR2 GLRX5 GMPPB GNA11 GNA13 GNB2 GNGT2 GNLY GNMT GOLGA6L1 GOLGA6L2 GOLGA6L22 GOLGA6L6 GOLGA8G GP9 GPAA1 GPBAR1 GPC1 GPR108 GPR137 GPR153 GPR156 GPR158 GPR162 GPR26 GPR35 GPRASP3 GPRC5C GPS1 GPSM1 GPX1 GPX4 GRAP GRAPL GREB1 GRIK3 GRIN2A GRIN2C GRIP2 GRK6 GRN GRWD1 GSDMD GSG1L GSTP1 GTF2F1 GTF3C5 GTPBP3 GTPBP6 GUK1 GULP1 GZMM H1-4 H2BC11 H3C6 H4C15 H4C3 H4C5 HACL2 HAGH HAGHL HAPSTR1 HAUS7 HBA1 HBA2 HBB HBM HBQ1 HCFC1R1 HCK HCST HDAC11 HDGFL2 HDHD5 HECA HECW1 HELZ2 HEPACAM HES6 HEXIM2 HEY1 HFE HGH1 HINT2 HK3 HLA-DOA HLA-DQB2 HLA-DRB1 HLA-DRB5 HMOX1 HMSD HNF1B HNRNPCL3 HOMER3 HOPX HPD HRAS HSD11B1L HSD17B10 HSD17B3 HSD3B7 HSF4 HSPBP1 HSPG2 HTR4 HUNK HYAL2 HYAL3 HYDIN HYI ICAM2 ICAM3 IDH3G IDUA IER2 IFI27 IFI27L2 IFI30 IFI35 IFI6 IFITM1 IFITM2 IFRD2 IGFBP6 IGFN1 IGLL5 IGSF3 IKBKE IL17D IL17RA IL17RC IL17RD IL21R IL27 IL27RA IL34 IL4I1 IL9R INKA1 INTS1 IQGAP3 IRF2BP1 IRF3 IRF7 IRF9 ISG15 ISOC2 ISYNA1 ITGA2B ITGA7 ITGB7 ITIH1 ITIH3 ITM2C ITPRID1 IZUMO4 JAGN1 JAZF1 JCAD JMJD8 JOSD2 JUNB KATNB1 KCNA1 KCNC1 KCNE2 KCNH1 KCNH2 KCNJ15 KCNK7 KCNN4 KCNQ1 KCNT1 KCTD17 KCTD19 KCTD7 KEAP1 KIAA1549L KIF18B KIF19 KIF6 KIFC2 KIFC3 KIRREL1 KLC2 KLC3 KLF1 KLF16 KLHDC3 KLHL11 KLHL17 KLHL25 KLHL33 KRT13 KRT77 KRT8 KRTCAP2 KSR2 LAG3 LAGE3 LAMA1 LAMB2 LAMB3 LAMC2 LAMTOR2 LAMTOR4 LAT LBH LCK LCN12 LDHAL6B LDHD LENG1 LGALS1 LGALS2 LILRA4 LIM2 LIMS2 LIPT1 LITAF LLGL1 LLGL2 LMAN2 LMF1 LMF2 LMNTD2 LMO2 LOC102724971 LONP1 LPA LRCH4 LRFN2 LRP10 LRP3 LRP4 LRRC25 LRRC45 LRRC56 LRRC75B LRRD1 LRRN4 LRWD1 LSM4 LSM7 LST1 LTB LTK LY6E LY6G6F LYL1 LYNX1 LYPLA2 MAD1L1 MAD2L2 MAF1 MAMDC4 MAN2B1 MAN2C1 MAP1LC3A MAP2K2 MAP3K11 MAP3K6 MAPK11 MAPK3 MAPK8IP1 MARCHF10 MARCHF9 MARCKS MARCO MATK MATN1 MBD3 MCOLN1 MCRIP1 MED16 MEGF6 MEN1 MEP1A METRN METTL26 MFAP5 MFSD12 MGAT2 MICA MICOS13 MIF MIIP MLST8 MMGT1 MMP11 MMP14 MOB2 MON1A MPG MPND MPP2 MPV17L2 MRFAP1L1 MRM1 MROH2B MRPL11 MRPL14 MRPL23 MRPL28 MRPL41 MRPL49 MRPL50 MRPL53 MRPL54 MRPL55 MRPS18A MRPS26 MT1X MTCL3 MTFP1 MTLN MTPN MUC12 MUC17 MUC3A MUC4 MUC5AC MUC5B MVD MVP MXRA5 MXRA8 MYBL2 MYBPC1 MYCL MYEOV MYG1 MYH1 MYH13 MYH8 MYL5 MYL6 MYL6B MYL9 MYO15B MYO18B MYO1G MYO7B MYOM3 MZB1 NAALADL1 NAGLU NALF1 NANOG NAPRT NAT14 NAT8 NAT9 NBEAL2 NBL1 NBPF4 NCAPH2 NDUFA11 NDUFA13 NDUFA3 NDUFA7 NDUFB11 NDUFB7 NDUFS8 NDUFV1 NECAB2 NELFB NELFE NENF NEURL1 NEURL4 NFASC NFKBIL1 NHERF1 NHLRC4 NHP2 NIBAN2 NINJ1 NKG7 NLRP6 NME2 NME3 NOC4L NOL12 NOP10 NOP2 NOP9 NOS1 NOSIP NOTCH4 NOX5 NPAP1 NPAS3 NPEPL1 NPFFR1 NPM3 NR2C2AP NR2F6 NR4A1 NRAP NRGN NRXN2 NT5C NT5M NTHL1 NTMT1 NTRK1 NTRK3 NUBP1 NUBP2 NUCB1 NUDT1 NUDT14 NUDT18 NUDT22 NUDT8 NUPR1 NWD2 NXF2B NYNRIN OASL OAZ1 OGFOD2 OGFOD3 OGFR OLAH OPCML OPLAH OSBPL5 OST4 OTOF OTOG OXLD1 P2RX6 P2RY14 P2RY8 P3H4 PADI6 PAFAH1B3 PAGR1 PAH PAQR4 PARD6A PARP10 PAXX PCBP4 PCDH1 PCDHGC3 PCED1A PCP2 PCYT2 PDCD1 PDE11A PDLIM2 PDXP PDZD4 PDZD7 PEMT PES1 PEX16 PFKL PFN1 PGA4 PGA5 PGAM4 PGAP3 PGBD5 PGF PGGHG PHB1 PHETA1 PHETA2 PHPT1 PI3 PIDD1 PIGQ PIGT PIMREG PIP5KL1 PIRT PKD1 PKD1L2 PKD2L1 PKN1 PKNOX2 PKP1 PLA2G4B PLA2G5 PLAAT4 PLCB3 PLCD1 PLD2 PLD3 PLD4 PLD5 PLEC PLEKHF1 PLEKHG4B PLEKHJ1 PLEKHM2 PLIN1 PLIN4 PLOD1 PLOD3 PLPPR4 PLXNB1 PLXNB2 PMM1 PMVK PNKD PNMA6A PNP PNPLA2 POC1A POLD1 POLD2 POLE3 POLR1H POLR2F POLR2I POLR2J2 POLR2L POLRMT PORCN POU6F2 PPAN PPAN-P2RY11 PPDPF PPM1J PPP1CA PPP1R12C PPP1R14B PPP1R15A PPP1R35 PPP1R36 PPP2R2C PPP3R2 PPP4C PQBP1 PRAP1 PRDX2 PRDX5 PRELID1 PRG2 PRICKLE3 PRKAA2 PRMT1 PRMT8 PRNP PRPF31 PRR29 PRRT1 PRSS36 PRSS8 PRX PSD PSG1 PSG11 PSG4 PSG8 PSG9 PSMB10 PSMB5 PSMB6 PSMB8 PSMC3 PSMC4 PSMD3 PSMD8 PSMD9 PSMF1 PSMG3 PSPN PSTPIP1 PTAFR PTCHD4 PTCRA PTGES2 PTGES3L-AARSD1 PTGIR PTOV1 PTPN14 PTPN6 PTPRF PTPRR PTPRT PTPRU PTRH1 PUF60 PXDN PYCARD PYCR1 PYCR3 PYGB QTRT1 R3HCC1 RAB1B RAB21 RAB24 RAB33A RAB3A RABAC1 RABGGTA RACK1 RANGRF RASA4B RASAL3 RASGRP2 RASSF7 RBM10 RCAN3 RECQL4 RELL2 RENBP RETN REX1BD RFNG RFXANK RGL4 RGN RGS14 RGS19 RHBDF1 RHBDF2 RHOA RHOC RHOJ RHOT2 RHPN1 RILP RIN1 RING1 RMI1 RNASEH2A RNASEH2C RNF112 RNF123 RNF181 RNF31 RNF40 RNF43 RNF5 RNH1 ROBO2 ROBO4 ROGDI ROR2 RPL10 RPL13 RPL17-C18orf32 RPL18 RPL18A RPL26L1 RPL28 RPL29 RPL35 RPL36 RPL7A RPL8 RPLP2 RPP25 RPP38 RPS10 RPS11 RPS15 RPS19 RPS26 RPS28 RPS5 RPS6KA4 RPS6KB2 RPS8 RPS9 RPUSD1 RRAS RRP7A RRP9 RSPO2 RTL9 RUFY4 RUNDC3A RUSC2 RUVBL2 RYR1 S100A4 S100B S100P S1PR1 SARM1 SARS2 SART1 SAXO4 SBF1 SBNO2 SCAMP5 SCARA5 SCN1A SCN4A SCN4B SCNN1D SCRIB SCRN2 SCUBE1 SCYL1 SDC3 SDF2L1 SDF4 SDSL SEC14L4 SELENBP1 SELENOM SELENOO SELENOW SEMA4C SEPTIN1 SEPTIN5 SEPTIN9 SERF2 SERPINF2 SERTAD1 SFTPD SGF29 SGSM2 SGSM3 SH2B2 SH3GL1 SH3GLB2 SH3TC1 SHANK2 SHARPIN SHISA4 SHISA6 SHMT2 SHPK SHROOM3 SIAH1 SIGIRR SIGLEC1 SIGLEC11 SIPA1 SIT1 SLC16A3 SLC16A5 SLC17A4 SLC1A5 SLC1A7 SLC22A2 SLC22A25 SLC25A1 SLC25A22 SLC25A39 SLC25A6 SLC26A6 SLC27A3 SLC27A4 SLC2A4RG SLC2A6 SLC2A8 SLC33A2 SLC35B2 SLC35E4 SLC38A12 SLC38A7 SLC39A3 SLC46A2 SLC49A3 SLC4A2 SLC52A2 SLC5A1 SLC5A11 SLC6A1 SLC6A11 SLC6A19 SLC6A9 SLC75A1 SLC7A14 SLC7A3 SLC9A5 SLIT3 SLX9 SMARCD2 SMIM12 SMNDC1 SMOX SMTN SNAI3 SNAP91 SNAPC2 SNRPD2 SNTB1 SNU13 SNX18 SNX8 SORCS1 SOX15 SPATA20 SPATA25 SPATA2L SPATA31C1 SPATA31C2 SPATA31D3 SPC24 SPDYE1 SPDYE11 SPDYE9 SPHK1 SPIN4 SPINDOC SPINT2 SPMIP8 SPNS1 SPNS3 SPOCD1 SPOUT1 SPSB3 SPTBN2 SPTBN4 SPTSSA SRM SRPK3 SRRM4 SRXN1 SS18L2 SSBP4 SSH3 SSNA1 SSR4 SSUH2 ST14 ST20-MTHFS ST6GALNAC4 ST8SIA3 STAB1 STAP2 STAT5A STK16 STK25 STMP1 STOML2 STUB1 STX10 STX1A SULT1A3 SULT1A4 SUMO3 SUN2 SYNGR2 SYTL1 SZRD1 TACC2 TAF6L TAGLN2 TAPBPL TARBP2 TBC1D10C TBCB TBL3 TCEA2 TCEAL4 TCIRG1 TCL1A TCN2 TCP10L TDRD5 TEAD3 TELO2 TEN1 TENM2 TESC TEX22 TEX264 TFAP2A TFPT THAP3 THAP4 THAP5 THEM6 THOC6 THSD4 THSD7B TIGD6 TIMM10 TIMM10B TIMM13 TIMM17B TIMP1 TJP3 TLCD4-RWDD3 TLR6 TM7SF2 TMA7 TMC6 TMED1 TMEM101 TMEM120A TMEM132A TMEM141 TMEM147 TMEM150B TMEM160 TMEM161A TMEM170B TMEM176A TMEM186 TMEM200B TMEM205 TMEM208 TMEM222 TMEM253 TMEM256 TMEM259 TMEM51 TMEM65 TMEM88 TMSB10 TNFRSF12A TNFRSF14 TNFRSF18 TNFRSF1B TNK1 TNK2 TNNC2 TNNI2 TNNT1 TNNT3 TNXB TOM1 TOMM22 TOMM6 TONSL TOP3B TOPAZ1 TP73 TPI1 TPM2 TPO TPPP3 TPRA1 TPRN TRAF2 TRAF7 TRAPPC6A TREX2 TRIM29 TRIP10 TRIR TRMT1 TRMT2A TRMT61A TRPM1 TRPM4 TRPT1 TRPV2 TSC22D4 TSEN54 TSHB TSNARE1 TSNAXIP1 TSPAN32 TSPAN4 TSPO TSPYL1 TSR3 TSSC4 TSTD1 TTC16 TTC24 TTLL12 TUBA1A TUBA1C TUBA4B TUBA8 TUBB2B TUBGCP6 TUFM TWF2 TYMP TYRO3 TYROBP U2AF1L4 U2AF2 UBA52 UBA7 UBALD1 UBB UBE2C UBTD1 UBXN1 UBXN6 UHMK1 ULBP3 UNC13D UNC45A UNC93B1 UPK3A UPK3BL1 UQCC2 UQCRC1 UROD USF1 USHBP1 USP19 USP20 USP5 VAMP5 VAT1L VILL VKORC1 VKORC1L1 VOPP1 VPS16 VPS18 VPS28 VPS51 VPS9D1 VWA3B WASHC1 WDR18 WDR24 WDR45 WDR46 WDR54 WDR6 WDR72 WDR81 WDR83 WDR87 WFDC1 WNT2B WSCD1 XAB2 XCL2 XDH XKR5 XRCC2 XYLT2 YDJC YIF1A YIF1B YIPF2 YJU2 ZAP70 ZBTB17 ZBTB2 ZBTB45 ZBTB7B ZBTB7C ZBTB8B ZC3H12A ZC3H3 ZCCHC18 ZDHHC1 ZDHHC12 ZDHHC8 ZFAND2B ZFP36 ZFP37 ZFPM1 ZG16B ZGLP1 ZGPAT ZMAT5 ZNF14 ZNF23 ZNF235 ZNF41 ZNF423 ZNF441 ZNF446 ZNF460 ZNF469 ZNF500 ZNF511 ZNF513 ZNF526 ZNF593 ZNF624 ZNF646 ZNF658 ZNF683 ZNF724 ZNF76 ZNF768 ZNF8 ZNF805 ZNF813 ZNF879 ZNHIT1 ZNRD2

Column: NIHMS1780714-supplement-2.xlsx-TableS1B_DEG_all_8cluster_info-Table_S1B_Clustered_gene_expression_pattern_for_2497_significantly_enriched_DEGs
Caption: 0.05 and identified in at least 60% of the vaccine recipients were considered DEGs (**Table S1A**)
Genes (1732): AADACL2 AAMP AARSD1 ABCA2 ABCA4 ABCA7 ABCA8 ABCC3 ABCD1 ABHD14A ABHD17A ABHD8 ACADS ACADVL ACAP1 ACAP3 ACCSL ACOT7 ACRBP ACSM5 ACTC1 ACTN2 ACVR2B ACY1 ADA ADAM15 ADAMTS12 ADAMTS16 ADAMTS18 ADAMTS9 ADAMTSL1 ADAMTSL3 ADAP1 ADCK2 ADCK5 ADCY2 ADCY6 ADCYAP1R1 ADGRB2 ADGRF1 ADGRL3 ADISSP ADPRS ADRM1 ADSS1 AGPAT2 AGRN AHNAK AIP AK1 AKR1A1 AKT1 ALAS2 ALDH16A1 ALDH1L1 ALDH4A1 ALDOA ALKBH5 ALKBH7 ALS2CL AMDHD2 AMN ANAPC11 ANAPC13 ANKRD30B ANKRD35 ANO4 ANO8 ANO9 ANTKMT ANXA2R ANXA6 ANXA8L1 AOC1 AP1M2 AP2S1 AP5Z1 APBB1 APEH APOB APOBEC3A APOBEC3G APOL4 APRT AQP10 ARFGAP2 ARHGAP23 ARHGAP4 ARHGAP45 ARHGAP8 ARHGDIB ARHGEF1 ARHGEF10L ARHGEF17 ARHGEF18 ARHGEF19 ARID5A ARL2 ARL4C ARL6IP4 ARL6IP5 ARL9 ARMC5 ARMC6 ARMCX2 ARMH1 ARNT2 ARRDC1 ASIC3 ASL ASMTL ASPSCR1 ASTN1 ATAD3A ATAD3B ATG101 ATG4D ATP12A ATP13A2 ATP1A2 ATP1A3 ATP1B2 ATP5F1D ATP5MC2 ATP6V0D1 AUP1 AURKAIP1 B3GALT5 B3GAT2 B3GAT3 B3GNT5 B3GNT8 B4GALT2 B4GALT7 BABAM1 BAIAP3 BAP1 BASP1 BATF BAX BCAT2 BCKDHA BCL11B BCL2L2-PABPN1 BDKRB2 BEGAIN BIN1 BLOC1S1 BLVRB BMP1 BOK BOLA2 BOLA2B BOP1 BORCS8 BRF2 BRME1 BRMS1 BRSK1 BTBD6 BTNL9 C10orf95 C12orf57 C14orf39 C16orf86 C17orf100 C19orf53 C1QA C1QB C1orf87 C2 C20orf203 C22orf15 C2CD4D C3 C3orf22 C4orf46 C6orf47 C7 C8orf34 CA5A CACFD1 CACNA1B CACNA1F CACNG6 CALCA CALN1 CAMK1 CAMK2N1 CAPG CAPN1 CAPN11 CAPN12 CARMIL2 CASTOR1 CATSPER1 CAV2 CAVIN3 CBLIF CBR1 CCDC102A CCDC107 CCDC12 CCDC124 CCDC134 CCDC167 CCDC183 CCDC22 CCDC24 CCDC40 CCDC51 CCDC78 CCDC83 CCDC86 CCDC88B CCHCR1 CCL2 CCL3 CCL5 CCL8 CCR1 CCR9 CCRL2 CD151 CD209 CD27 CD2BP2 CD300C CD320 CD52 CD68 CD7 CD79B CD82 CDC34 CDC37 CDC42BPG CDC42EP2 CDCA5 CDH11 CDH20 CDH8 CDHR2 CDK10 CDK2AP1 CDK3 CDK5 CDKN1A CDKN1C CDO1 CDT1 CEBPE CELSR3 CENPM CENPS-CORT CENPX CEP131 CERCAM CFAP119 CFAP157 CFAP221 CFAP47 CFAP57 CFAP97D1 CFTR CGNL1 CHCHD6 CHID1 CHLSN CHMP1A CHPF CHRNA2 CHRNA6 CHRNB3 CHST11 CHST7 CHTF18 CIAO2B CIART CIB1 CIMIP2A CIRBP CISD2 CISD3 CKB CLCN1 CLDN23 CLDN5 CLDND2 CLEC11A CLEC18C CLEC4F CLIP2 CLN3 CLPP CLSTN2 CLTB CLUH CMPK2 CMTM3 CMTM4 CMTM5 CNR2 COL11A2 COL12A1 COL15A1 COL16A1 COL18A1 COL22A1 COL4A2 COL5A1 COL6A2 COMMD4 COMMD9 COMT COMTD1 COPE CORO1A CORO1B CORO6 COX14 COX7A2L COXFA4L2 CPA5 CPLANE2 CPSF1 CPTP CPXM2 CRELD2 CRIP1 CRIP2 CRKL CSKMT CSMD2 CSRNP1 CTAGE9 CTDSP1 CTSD CTSW CTU1 CUEDC2 CUL7 CXCL10 CXCR3 CXCR4 CXCR5 CXXC1 CYBA CYC1 CYP19A1 CYP1B1 CYP27A1 CYSTM1 D2HGDH DALRD3 DAPK3 DCAF15 DCHS1 DCLK3 DCXR DDA1 DDOST DDX41 DDX49 DDX60 DECR2 DEDD DEF6 DEFA1 DEFA1B DEGS2 DENND6B DERL3 DES DEXI DGAT1 DGCR6 DGCR6L DGKI DGKQ DGKZ DHPS DHRS13 DIO2 DIPK1B DLG4 DLGAP2 DMBT1 DMPK DNAAF19 DNAH2 DNAH5 DNAI2 DNAJB2 DNLZ DOCK6 DOHH DOK1 DOK2 DPCD DPP6 DPP7 DPYSL4 DRAP1 DRC1 DRC7 DRP2 DSCAM DSCAML1 DTX4 DUS1L DUS3L DUSP2 DVL1 DVL2 DYNC2I2 DYRK1B DYRK3 DYTN E2F1 E4F1 EBP ECE2 ECSIT EDF1 EEF1D EEF1G EEF2 EFNA3 EGFR EIF2AK2 EIF3G EIF3I EIF3K EIF4EBP1 EIF4EBP2 EIF6 ELAVL4 ELF5 ELMO3 ELOB ELOVL3 ELP5 EMC9 EMID1 EMILIN1 EML2 EMP3 ENDOG ENG ENHO ENKD1 ENO1 ENO3 ENTREP1 EPB41L1 EPOP EPS8L2 EPSTI1 EPX ERBB2 ERC2 ERCC6L ERICH3 ESAM ESPN ESRRA ESRRG ETHE1 ETNK2 ETV3L ETV7 EVA1B EVI5L EVPL EXOSC5 EXOSC6 F12 F2RL3 FADS2 FADS3 FAHD1 FAM135B FAM156B FAM171A2 FAM174C FAM20C FAM220A FAM240C FAM3A FAM3D FAM50A FAM53A FAP FARSA FAT3 FAU FBLN5 FBXL15 FBXL19 FBXL6 FBXO2 FBXO24 FBXO44 FBXO6 FBXW5 FBXW9 FCGRT FCHO1 FDX2 FERMT3 FES FEZ1 FGF17 FGFRL1 FIS1 FIZ1 FKBP2 FKBP8 FLAD1 FLG FLG2 FLII FLNA FLRT2 FLYWCH2 FNDC7 FOLR2 FOLR3 FOXP3 FPGS FPR1 FREY1 FRMD8 FRMPD2 FSCN1 FSD1 FSTL3 FUOM FUT4 FUT7 FZR1 G6PD GAA GADD45GIP1 GALE GALK1 GALNT16 GALT GAMT GAPDH GAS2L1 GATA1 GBP1 GCAT GCHFR GEMIN4 GET3 GFER GFUS GGT1 GIMAP4 GIMAP7 GINS3 GIPC1 GIPC3 GJC1 GJC2 GLI4 GLIPR2 GLRX5 GLYATL2 GMPPB GNA11 GNA13 GNB1L GNB2 GNGT2 GNLY GNMT GOLGA6L1 GOLGA6L2 GOLGA6L22 GOLGA6L25 GOLGA6L26 GOLGA6L6 GOLGA8G GP9 GPAA1 GPBAR1 GPC1 GPR108 GPR137 GPR153 GPR156 GPR158 GPR162 GPR26 GPR35 GPRASP3 GPRC5C GPS1 GPSM1 GPX1 GPX4 GRAP GRAPL GREB1 GRIK3 GRIN2A GRIN2C GRIP2 GRK6 GRN GRWD1 GSDMD GSG1L GSTP1 GTF2F1 GTF3C5 GTPBP3 GTPBP6 GUK1 GULP1 GZMM H1-4 H2BC11 H2BC4 H3C6 H4C15 H4C3 H4C5 HACL2 HAGH HAGHL HAPSTR1 HAUS7 HBA1 HBA2 HBB HBM HBQ1 HCFC1R1 HCK HCST HDAC11 HDGFL2 HDHD5 HECA HECW1 HELZ2 HEPACAM HERC5 HERC6 HES6 HESX1 HEXIM2 HEY1 HGH1 HINT2 HK3 HLA-DOA HLA-DQB2 HLA-DRB1 HLA-DRB5 HMOX1 HMSD HNF1B HNRNPCL3 HOMER3 HOPX HPD HRAS HSD11B1L HSD17B10 HSD17B3 HSD3B7 HSF4 HSPBP1 HSPG2 HTR3B HTR4 HUNK HYAL2 HYAL3 HYDIN HYI ICAM2 ICAM3 IDH3G IDUA IER2 IFI27 IFI27L2 IFI30 IFI35 IFI44 IFI44L IFI6 IFIT1 IFIT2 IFIT3 IFIT5 IFITM1 IFITM2 IFNAR2-IL10RB IFNL1 IFRD2 IGFBP6 IGFN1 IGLL5 IGSF23 IGSF3 IKBKE IL17D IL17RA IL17RC IL17RD IL21R IL27 IL27RA IL34 IL4I1 IL9R IMPG1 INKA1 INTS1 IQGAP3 IRF2BP1 IRF3 IRF7 IRF9 ISG15 ISOC2 ISYNA1 ITGA2B ITGA7 ITGB7 ITIH1 ITIH3 ITM2C ITPRID1 IZUMO4 JAGN1 JAZF1 JCAD JMJD8 JOSD2 JUNB KATNB1 KCNA1 KCNC1 KCNE2 KCNH1 KCNH2 KCNJ15 KCNK7 KCNN4 KCNQ1 KCNT1 KCTD17 KCTD19 KCTD7 KEAP1 KIAA1549L KIF18B KIF19 KIF6 KIFC2 KIFC3 KIRREL1 KLC2 KLC3 KLF1 KLF16 KLHDC3 KLHDC7B KLHL11 KLHL17 KLHL25 KLHL33 KRT13 KRT77 KRT8 KRTCAP2 KSR2 LAG3 LAGE3 LAMA1 LAMB2 LAMB3 LAMC2 LAMP3 LAMTOR2 LAMTOR4 LAP3 LAT LBH LCK LCN12 LDHAL6B LDHD LENG1 LGALS1 LGALS2 LGSN LIFR LILRA4 LIM2 LIMS2 LIPT1 LITAF LLGL1 LLGL2 LMAN2 LMF1 LMF2 LMNTD2 LMO2 LOC124900286 LONP1 LPA LPAR5 LRCH4 LRFN2 LRP10 LRP3 LRP4 LRRC25 LRRC45 LRRC56 LRRC75B LRRD1 LRRN4 LRWD1 LSM4 LSM7 LST1 LTB LTK LY6E LY6G6F LYL1 LYNX1 LYPLA2 MAD1L1 MAD2L2 MAF1 MAMDC4 MAN2B1 MAN2C1 MAP1LC3A MAP2K2 MAP3K11 MAP3K6 MAPK11 MAPK3 MAPK8IP1 MARCHF10 MARCHF9 MARCKS MARCO MATK MATN1 MB21D2 MBD3 MCOLN1 MCRIP1 MED16 MEGF6 MEN1 MEP1A METRN METTL26 MEX3A MFAP5 MFSD12 MGAT2 MICA MICOS13 MIF MIIP MLST8 MMGT1 MMP11 MMP14 MOB2 MON1A MORN1 MPG MPND MPP2 MPV17L2 MRC2 MRFAP1L1 MRM1 MROH2B MRPL11 MRPL14 MRPL23 MRPL28 MRPL41 MRPL49 MRPL50 MRPL53 MRPL54 MRPL55 MRPS18A MRPS26 MT1X MTCL3 MTFP1 MTLN MTPN MUC12 MUC17 MUC3A MUC4 MUC5AC MUC5B MVD MVP MX1 MXRA5 MXRA8 MYBL2 MYBPC1 MYCL MYCN MYEOV MYG1 MYH1 MYH13 MYH7B MYH8 MYL5 MYL6 MYL6B MYL9 MYO15B MYO18B MYO1G MYO7B MYOM3 MZB1 NAALADL1 NAGLU NALF1 NANOG NAPRT NAT14 NAT8 NAT9 NBEAL2 NBPF4 NCAPH2 NDUFA11 NDUFA13 NDUFA3 NDUFA7 NDUFB11 NDUFB7 NDUFC2 NDUFS8 NDUFV1 NECAB2 NEK8 NELFB NELFE NENF NEURL1 NEURL4 NFASC NFKBIL1 NHERF1 NHLRC4 NHP2 NIBAN2 NIBAN3 NINJ1 NKG7 NLRP6 NME2 NME3 NOC4L NOL12 NOP10 NOP2 NOP9 NOS1 NOSIP NOTCH4 NPAP1 NPAS3 NPFFR1 NPHP4 NPM3 NR2C2AP NR2F6 NR4A1 NRAP NRGN NRXN2 NT5C NT5M NTHL1 NTMT1 NTRK1 NTRK3 NUBP1 NUBP2 NUCB1 NUDT1 NUDT14 NUDT18 NUDT22 NUDT8 NUPR1 NWD2 NXF2B NYNRIN OAS1 OAS2 OAS3 OASL OAZ1 OGFOD2 OGFOD3 OGFR OLAH OPCML OPLAH OSBPL5 OST4 OTOF OTOG OXLD1 P2RX6 P2RY14 P2RY8 P3H4 PADI6 PAFAH1B3 PAGR1 PAH PALM2AKAP2 PAQR4 PARD6A PARP10 PARP14 PAXX PCBP4 PCDH1 PCDHGB1 PCDHGC3 PCED1A PCP2 PCYT2 PDCD1 PDE11A PDLIM2 PDXP PDZD4 PDZD7 PEMT PES1 PEX16 PFKL PFN1 PGA4 PGA5 PGAM4 PGAM5 PGAP3 PGAP4 PGBD5 PGF PGGHG PGLS PHB1 PHETA1 PHETA2 PHPT1 PI3 PIDD1 PIGQ PIGT PILRB PIMREG PIP5KL1 PIRT PKD1 PKD1L2 PKD2L1 PKN1 PKNOX2 PKP1 PLA2G4B PLA2G5 PLAAT4 PLCB3 PLCD1 PLD2 PLD3 PLD4 PLD5 PLEC PLEKHF1 PLEKHG4B PLEKHJ1 PLEKHM2 PLIN1 PLIN4 PLOD1 PLOD3 PLPPR4 PLXNB1 PLXNB2 PMM1 PMVK PNKD PNMA6A PNP PNPLA2 POC1A POC1B-GALNT4 POLD1 POLD2 POLE3 POLR1H POLR2F POLR2I POLR2J2 POLR2L POLRMT PORCN POU6F2 PPAN PPAN-P2RY11 PPDPF PPM1J PPP1CA PPP1R12C PPP1R14B PPP1R15A PPP1R35 PPP1R36 PPP2R2C PPP3R2 PPP4C PQBP1 PRAP1 PRDX2 PRDX5 PRELID1 PRG2 PRICKLE3 PRKAA2 PRMT1 PRMT8 PRNP PROB1 PRPF31 PRR29 PRRT1 PRSS36 PRSS8 PRX PSD PSG1 PSG11 PSG4 PSG8 PSG9 PSMB10 PSMB5 PSMB6 PSMB8 PSMC3 PSMC4 PSMD3 PSMD8 PSMD9 PSMF1 PSMG3 PSPN PSTPIP1 PTAFR PTCHD4 PTCRA PTGDR2 PTGES2 PTGES3L-AARSD1 PTGIR PTOV1 PTPN14 PTPN6 PTPRF PTPRR PTPRT PTPRU PTRH1 PUF60 PXDN PYCARD PYCR1 PYCR3 PYGB QTRT1 R3HCC1 RAB1B RAB21 RAB24 RAB33A RAB3A RABAC1 RABGGTA RACK1 RAD51D RANGRF RASA4B RASAL3 RASGRP2 RASSF7 RBM10 RCAN3 RECQL4 RELL2 RENBP RETN REX1BD RFNG RFXANK RGL4 RGN RGS14 RGS19 RHBDF1 RHBDF2 RHOA RHOC RHOJ RHOT2 RHPN1 RIGI RILP RIN1 RING1 RMI1 RNASEH2A RNASEH2C RNF112 RNF123 RNF181 RNF217 RNF31 RNF40 RNF43 RNF5 RNH1 ROBO2 ROBO4 ROGDI ROR2 RPL10 RPL13 RPL17-C18orf32 RPL18 RPL18A RPL26L1 RPL28 RPL29 RPL35 RPL36 RPL7A RPL8 RPLP2 RPP25 RPP38 RPS10 RPS11 RPS15 RPS19 RPS26 RPS28 RPS5 RPS6KA4 RPS6KB2 RPS8 RPS9 RPUSD1 RRAS RRP7A RRP9 RSAD2 RSPO2 RTL9 RTP4 RUFY4 RUNDC3A RUSC2 RUVBL2 RYR1 S100A4 S100B S100P S1PR1 S1PR2 SARM1 SARS2 SART1 SAXO4 SBF1 SBNO2 SCAMP5 SCARA5 SCN1A SCN4A SCN4B SCNN1D SCRIB SCRN2 SCUBE1 SCYL1 SDC3 SDF2L1 SDF4 SDSL SEC14L4 SELENBP1 SELENOM SELENOO SELENOW SEMA4C SEPTIN1 SEPTIN5 SEPTIN9 SERF2 SERPINF2 SERPING1 SERTAD1 SFTPD SGF29 SGSM2 SGSM3 SH2B2 SH3GL1 SH3GLB2 SH3TC1 SHANK2 SHARPIN SHISA4 SHISA6 SHMT2 SHPK SHROOM3 SIAH1 SIGIRR SIGLEC1 SIGLEC11 SIPA1 SIRT6 SIT1 SLC16A3 SLC16A5 SLC17A4 SLC1A5 SLC1A7 SLC22A2 SLC22A25 SLC25A1 SLC25A22 SLC25A39 SLC25A6 SLC26A6 SLC27A3 SLC27A4 SLC2A4RG SLC2A6 SLC2A8 SLC33A2 SLC35B2 SLC35E4 SLC38A12 SLC38A7 SLC39A1 SLC39A3 SLC46A2 SLC49A3 SLC4A2 SLC52A2 SLC5A1 SLC5A11 SLC6A1 SLC6A11 SLC6A19 SLC6A9 SLC75A1 SLC7A14 SLC7A3 SLC9A5 SLIT3 SLX9 SMARCD2 SMIM12 SMNDC1 SMOX SMTN SMTNL1 SNAI3 SNAP91 SNAPC2 SNRPD2 SNTB1 SNU13 SNX18 SNX8 SOCS1 SORCS1 SOX15 SPATA20 SPATA25 SPATA2L SPATA31C1 SPATA31C2 SPATA31D3 SPATS2L SPC24 SPDYE1 SPDYE11 SPDYE9 SPHK1 SPIN4 SPINDOC SPINT2 SPMIP8 SPNS1 SPNS2 SPNS3 SPOCD1 SPOUT1 SPSB3 SPTBN2 SPTBN4 SPTSSA SRM SRPK3 SRRM4 SRXN1 SS18L2 SSBP4 SSH3 SSNA1 SSR4 SSUH2 ST14 ST20-MTHFS ST6GALNAC4 ST8SIA3 STAB1 STAP2 STAT5A STK16 STK25 STMP1 STOML2 STUB1 STX10 STX1A SULT1A3 SULT1A4 SUMO3 SUN2 SYNGR2 SYNJ2BP SYTL1 SZRD1 TACC2 TAF6L TAGLN2 TAPBPL TARBP2 TBC1D10C TBCB TBL3 TCEA2 TCEAL4 TCIRG1 TCL1A TCN2 TCP10L TDRD5 TEAD3 TELO2 TEN1 TENM2 TESC TEX22 TEX264 TFAP2A TFF3 TFPT THAP3 THAP4 THAP5 THEM6 THOC6 THOP1 THSD4 THSD7B TIGD6 TIMM10 TIMM10B TIMM13 TIMM17B TIMP1 TJP3 TLCD4-RWDD3 TLR6 TLR9 TM7SF2 TMA7 TMED1 TMEM101 TMEM120A TMEM132A TMEM141 TMEM147 TMEM150B TMEM160 TMEM161A TMEM170B TMEM176A TMEM186 TMEM200B TMEM205 TMEM208 TMEM222 TMEM253 TMEM256 TMEM259 TMEM51 TMEM65 TMEM88 TMSB10 TNFRSF12A TNFRSF14 TNFRSF18 TNFRSF1B TNFSF13B TNK1 TNK2 TNNC2 TNNI2 TNNT1 TNNT3 TNS1 TNXB TOM1 TOMM22 TOMM6 TONSL TOP3B TOPAZ1 TP53I13 TP73 TPI1 TPM2 TPO TPPP3 TPRA1 TPRN TRAF2 TRAF7 TRAPPC6A TREX2 TRIM29 TRIM47 TRIP10 TRIR TRMT1 TRMT2A TRMT61A TRPM1 TRPM4 TRPT1 TRPV2 TSC22D4 TSEN54 TSHB TSNARE1 TSNAXIP1 TSPAN32 TSPAN4 TSPO TSPYL1 TSR3 TSSC4 TSTD1 TTC16 TTC24 TTLL12 TUBA1A TUBA1C TUBA4B TUBA8 TUBB2B TUBGCP6 TUFM TWF2 TYMP TYRO3 TYROBP U2AF1L4 U2AF2 UBA52 UBA7 UBALD1 UBB UBE2C UBTD1 UBXN1 UBXN6 UHMK1 ULBP3 UNC13D UNC45A UNC93B1 UPK3A UPK3BL1 UQCC2 UQCRC1 UROD USF1 USHBP1 USP18 USP19 USP20 USP5 VAMP5 VAT1L VILL VKORC1 VKORC1L1 VOPP1 VPS16 VPS18 VPS28 VPS51 VPS9D1 VSIG8 VWA3B WASHC1 WDR18 WDR24 WDR45 WDR46 WDR54 WDR6 WDR72 WDR74 WDR81 WDR83 WDR87 WFDC1 WNT2B WSCD1 XAB2 XAF1 XCL2 XDH XKR5 XRCC2 XYLT2 YDJC YIF1A YIF1B YIPF2 YJU2 ZAP70 ZBTB17 ZBTB2 ZBTB45 ZBTB7B ZBTB7C ZBTB8B ZC3H12A ZC3H3 ZCCHC18 ZDHHC1 ZDHHC12 ZDHHC8 ZFAND2B ZFP3 ZFP36 ZFP37 ZFPM1 ZG16B ZGLP1 ZGPAT ZMAT5 ZNF14 ZNF23 ZNF235 ZNF41 ZNF423 ZNF441 ZNF446 ZNF460 ZNF469 ZNF500 ZNF511 ZNF513 ZNF526 ZNF547 ZNF581 ZNF593 ZNF624 ZNF646 ZNF658 ZNF683 ZNF724 ZNF76 ZNF768 ZNF774 ZNF775 ZNF8 ZNF805 ZNF813 ZNF879 ZNHIT1 ZNRD2
